Paper: PMC5412336
Gene lists read by software from the paper's tables and supplementary files (Rummagene). Names were converted to human gene symbols, whatever the organism studied; row order is not kept.

Column: ijms-18-00751.nxml--Gene
Caption: F12, IFI6, IFI44L, IL1R2, LST1, and PGLYRP1 were down-regulated in resistant and susceptible goats (**Table 5**)  DEGs that are regulated in the immune response of resistant and susceptible YWGs(Susceptible)ATP7ABCL2CLEC4EITGA4ST6GAL1CCL27CMKLR1F12ERAP1IFI6IFI44LIL1R2LST1PGLYRP1C3
Genes (15): ATP7A, BCL2, C3, CCL27, CLEC4E, CMKLR1, ERAP1, F12, IFI44L, IFI6, IL1R2, ITGA4, LST1, PGLYRP1, ST6GAL1
